Gene lists read by software from the paper's tables and supplementary files (Rummagene). Names were converted to human gene symbols, whatever the organism studied; row order is not kept.

Genes (2147): NDUFB1, RGS10, NDUFA6, CDK9, PHB2, EVI2B, CDK2AP2, NELFCD, SEC16A, NDUFS5, ENTPD4, KBTBD2, HSPH1, ATP5F1A, RPL12, HNRNPA1, PRKCQ, MIDN, ARID5B, KLRB1, ERGIC1, MEF2D, GFI1, TRABD, TMEM63A, AGFG1, NCALD, ERMP1, NRAS, FLNB, ITPKB, NSA2, DIAPH1, RPS8, CTSD, SUB1, ESYT2, TLK1, S100A6, LAMP1, DCP2, SEC11C, UQCR10, NEDD9, PPIB, PYGB, NRIP1, MXRA7, ODF2L, TBC1D14, SACS, FIS1, TAP1, CPSF6, LINS1, TRPV2, TSPYL1, PTP4A2, LMO4, CHMP1B, TRAF5, ZNF641, CD53, VPS13A, FCGBP, MAPK1IP1L, TTC16, C12orf75, IFFO2, BCL7C, PLCG1, CHFR, RRBP1, TMED4, ABCE1, AP2B1, TMEM109, TRANK1, ANXA5, TULP4, LUZP1, HNRNPH1, MPHOSPH9, LY9, HFE, RAB5C, MBNL3, CLK1, NHERF1, RPS6KA3, RIPK1, SNRPD3, NLRC5, PTPN6, HERC1, TYROBP, MKNK1, PLEC, RNH1, HMGN1, YWHAE, IRF2, YLPM1, ZC3H7A, IQGAP1, PFN1, HDAC2, RPL26, DENND11, CHCHD7, ARHGEF3, SLC7A6, SIK3, MYD88, BST2, DDX21, WDR82, FBXO7, RNF216, PLEKHF1, HSP90AA1, ZC3HAV1, APH1A, HEXD, TOR1AIP1, PARP15, CLIC1, ABLIM1, GALNT10, VPS26B, NDFIP1, XBP1, LAMTOR5, ATP5MC2, RPL10A, RNF125, LDHB, SESN3, MKRN1, ADAM10, NSMCE1, RPL41, ATF2, CCR2, RNF4, NPC1, ARAP2, RNF169, PYCR2, STK38, ZYX, YPEL5, HDGF, LRRN3, KLRF1, EEF2, GLIPR1, CBLB, TUT4, DAP3, RBM38, CLSTN1, OCIAD2, CEP57, RBM12, LDB1, NHP2, TIAL1, ARL4C, LYAR, OCIAD1, RBM26, EIF3B, PSMB2, SPG11, PPP1R15B, GIMAP8, SF1, PBXIP1, ATP2A3, SARAF, CDKN1B, NDUFB9, MYO1F, CSNK1G2, PPP1R9B, CA5B, TPST2, TTC39C, CD28, CYTH1, MSN, NFE2L2, EPS15, PTAR1, MICAL1, DDX42, KIF5C, ZFAND5, RPS4X, C12orf57, DDIT4, NOL7, CD8A, GGA1, ZBTB1, PRKCB, ARID5A, RPS11, RPS3A, NDRG1, NOL8, NUMA1, DERL1, ATIC, TMC6, ST13, SF3B3, MLXIP, EHD1, G3BP1, APOBR, SYNE2, GCC2, SERBP1, TAOK1, SESN1, FAM107B, PHF21A, MADD, CREBBP, VPS4B, CMTR1, ERH, SP4, CX3CR1, CDKN2D, NABP1, DOCK2, PPHLN1, CD3G, RBM5, GNPTAB, TUBA1B, ACSL4, FLNA, OPTN, APOBEC3G, CRBN, H1-4, GLG1, CD300A, NELL2, ZDHHC20, PCBP2, NIPAL3, IL2RG, KLHL6, TNKS2, EIF3E, ADIPOR2, GABARAPL2, SLAMF1, APEX1, PRPF38B, B4GALT1, TAB2, HELZ, TMSB4X, B3GAT1, RYBP, LLGL2, TCF25, BTG2, ORAI1, EIF3K, UBE3C, MAP3K5, ATP2B1, LDLRAP1, TAF15, REEP5, SERPINB9, MORC2, ATP5ME, TES, SNRPD2, RAP1A, HK1, SOS1, IRF1, INPP4B, EMB, ARHGAP9, LIMS1, KLF6, UBE2B, BLMH, IPO5, DENR, GOLGA4, THRA, RAB8B, CCM2, BTN3A3, TACC1, FDPS, KMT2A, EEF1A1, SNRPC, HIF1A, EAF1, SPTBN1, AKAP11, SRPK2, CARS2, SMC1A, PITPNC1, FUBP1, FYB1, PPP1R16B, KLF2, MYO9B, ZNF292, ELP2, CRKL, BTN3A1, TRAT1, AGAP2, APOL2, EID1, ELK4, TBX21, ADCY7, UQCRC2, CREM, NFAT5, SMU1, PRDM1, ARHGAP5, SAMSN1, BHLHE40, CUL1, MT-CO2, SSH1, EPRS1, ATM, BACH2, PXN, UBAP1, PRF1, ANP32A, TOMM20, RASSF2, FAM117B, TRIM26, RNF138, DTX3L, GLS, MAN2A2, CXorf38, GLIPR2, NDUFB10, NONO, MED28, BNIP3L, ZZEF1, SERPINB1, SAMD9L, SEC24C, ILF3, UFD1, SSR3, LTA4H, MAX, ARF1, IQGAP2, NEK7, SSR1, OXSR1, CASP4, RPS6KA1, CTSW, CHMP3, ARHGAP25, DNAJA1, PCNP, GOLGA8B, PDE4D, RNASEH2C, SLAMF7, UBTF, MARF1, RPL7A, FBXW2, ITCH, IFI16, PYHIN1, JMJD1C, KIAA0040, VCL, GIMAP6, NDUFS2, VPS26A, GDI1, CLIP1, LMBR1L, ATP5MK, THEM4, CCDC82, MAGT1, CORO7, ITSN2, WWP1, PEX26, ABHD14B, FGD3, RALY, TKT, NMRK1, PPP2CA, SFI1, PDCD2, UBXN1, RSL24D1, CLPP, SH2D1A, ARHGEF6, SEC61A1, IDH2, ANP32B, GOLPH3, LTK, C19orf53, TTN, RELA, NCOA6, SUGP2, EMP3, EIF2AK2, SETX, ZNF266, ZNF721, NFKBIA, EIF4E3, CD69, YARS1, KRI1, MGAT1, MRPL10, RHOF, DYRK2, TCP1, ARHGEF2, H1-10, AKAP13, CYFIP2, ZNF217, POLR1D, OXNAD1, PRDX6, RGS14, GBP2, AGPAT3, TSTD1, PIEZO1, BABAM1, ZBTB38, CAPN7, PIK3IP1, BTG1, DDX50, RPL37, CNIH1, STK17A, SMAD3, HIVEP2, STMN1, ZNF101, LEF1, SURF4, SEPHS2, CDC14A, PLAC8, LCP1, S1PR1, POFUT4, UXS1, RPL30, UHMK1, HMGB2, FOSB, TMEM131L, HNRNPA0, PTGER2, FAR1, RABGAP1L, HMGN4, SETD1B, SH3BGRL3, ZNF706, S100PBP, CPSF7, ZNF507, SOS2, HSPD1, GSE1, PDIA6, RSL1D1, BIRC2, SVIP, LPP, KLHL9, SUPT20H, RPL29, PIK3R1, CUL4B, MX2, SGSM2, PRKCH, LARP1, IQSEC1, DCTN2, UQCRC1, EEF1D, RPL31, NRBP1, TRAM1, PCNT, TRIM22, PDCD4, ERICH1, PDZD4, YWHAH, CCL4, CNOT7, CNN2, TRABD2A, RAP2A, POU2F2, WDR6, C21orf91, IKZF1, LRPPRC, GLUL, HNRNPH3, PECAM1, IFITM1, HMGA1, IGF2R, ELF4, RAB29, MACF1, PRR5L, SLC4A10, EIF1AX, PSMB9, HOPX, TOX, CD63, RAB8A, MYADM, NOL4L, CANX, CKLF, TBC1D31, CUL4A, ANKH, ZAP70, CCDC12, LIPA, TMA7, R3HDM4, MT-CO3, MTSS1, OST4, BIN2, ETNK1, SQSTM1, EIF4G3, RPS2, CHST11, COX7C, TUBA1A, RPS20, CCNG1, RIOK3, HLA-DRA, ITGAM, TUBA4A, MZT2A, DEK, LSM4, EIF3D, RC3H2, PLAAT4, RPS15, PTPN18, AGO4, PPP1CA, ATXN1, GLO1, CD247, LFNG, TNFAIP8, COMMD6, TMEM259, MAN1A1, GSPT1, GIMAP4, ILRUN, CYC1, ACBD5, MT-CO1, ARL14EP, RPL23, SCP2, DDX3X, IRAK1, CDC42SE1, BTN3A2, CHD9, TNFAIP3, SH3BP1, RPL3, MOB3A, TSEN54, RPL35A, GBP5, RNF149, CBL, DNMT3A, CFL1, COX6C, IL6R, F2R, CPT1A, USP25, CD164, ST3GAL1, TOPBP1, TAGLN2, SH2D2A, TERF2IP, ADGRE5, NCK1, PNP, AZIN1, GTF2I, TNFSF10, MAST3, PLEKHG3, P4HB, SH2B1, SFT2D2, SYNRG, ALOX5AP, XIAP, RPL23A, PDIA4, DDX1, IK, VCP, UBE2L6, PPP3CC, APMAP, TMEM263, SRP14, ELOVL5, RPL13A, GPR171, VMA21, TNFRSF1A, SERPINB6, SLK, SLC38A1, CSNK1D, CD8B, TRIM44, RUNX1, SLC38A10, MYBL1, ITGB7, TRIM69, RPL19, CARD8, CBX3, ARHGAP4, CTSH, EAPP, UTP23, ZNF609, NFKB1, TCIRG1, BRD1, NDUFB11, TRIM28, MAN1A2, UBE4A, SAP30BP, SYT11, FYN, KIF22, TMEM204, MED13L, SPSB3, P2RY10, UGGT1, ZBED5, PPWD1, ZFX, PRR5, UPP1, FKBP3, RPS13, ZMYND8, SH3YL1, PPP1R12A, HERPUD2, FGFR1OP2, SIRPG, CD55, NOSIP, TFAM, IPO7, DUSP16, RNF168, PTPN2, SSU72, MAF, IKZF2, CSK, MT-ATP6, CCT2, SAT1, NOP53, PTPN4, GLTP, MORF4L2, SLC20A1, AXIN1, CTDSP2, SSRP1, AKT3, PICALM, NIPSNAP1, LSP1, ELF1, NXF1, TPM3, RPS12, PLCB1, MAF1, ITPR1, SNX18, QKI, RAB22A, ARPC4, INPP4A, ARHGEF18, EPB41, MAP4K2, TMED2, BCL11B, ARHGAP30, SASH3, ZNF394, RGS19, NCOA2, TRMT112, CEP68, PAN3, TCOF1, CREB3L2, RASGRF2, PRKD2, ZNF600, EFCAB14, UGP2, ELF2, EP300, SYAP1, PTCH1, AFF4, PRNP, IARS1, R3HDM1, GATA3, DUSP2, OBSCN, EEIG1, NDUFB8, KIF21A, TFDP2, CCDC7, WASF2, CSDE1, TBC1D10C, STK26, PCMTD2, PSD4, TLE5, FOXP1, ZBTB16, ACP1, RBMX, ATP2A2, MGAT2, CST7, TENT5C, RPS18, UBQLN2, TBC1D9B, DNAJB6, SUCLG2, WBP1L, RNASET2, PARP4, RNPEPL1, EIF4B, METTL16, CAPNS1, POMP, OSBPL8, ODC1, RPL22, H2AZ1, PLIN2, PTOV1, RPL27A, IL4R, DNAJC10, TMEM123, PDE7A, CACYBP, ATP6V1G1, ARPP19, PTPN22, RAB11FIP1, RPS23, METTL17, POLR2L, CERS2, SSH2, MOB1A, FAU, SH3BP5, HYOU1, EIF3M, RPS29, APOL6, OS9, PIK3AP1, LITAF, PRKAR1A, HERC4, RPL5, ATP1B3, EOMES, ASCC3, AMD1, RPS17, RBIS, GMFG, NUP210, HEXIM1, SMDT1, PFKP, RASGRP1, TM9SF3, IER5, EFHD2, SPATA13, MYH9, TRIM56, PIK3R5, IL6ST, HPCAL1, NCOR2, RPL9, HECA, AUTS2, SREBF1, SIPA1, EEF1B2, TMED10, COX7A2L, FCMR, MTERF4, PSAP, ERCC6L2, NSD1, SLC25A3, SLC25A46, KLHDC4, BCL2, UCHL5, HDAC7, TIA1, SKI, XPO1, GSTP1, CALM3, STAT4, VIM, MYDGF, JUND, PPP2R2D, CHST12, CD226, MDFIC, ZNF652, GNAI2, CD96, RPS6, STX17, SRPRA, RPS25, ARRDC3, TC2N, UPF1, TMX4, ATL3, ITGAL, LPXN, UBA52, ARHGAP35, SP140, NHSL2, KLRG1, MRPS18B, RBBP7, SAMD3, HTATSF1, IFNAR2, ZEB2, CWC15, CDC73, SMAP2, RPS27A, EIF3A, FBXL3, MRPS21, PTBP3, ARPC3, TBL1XR1, GZMM, CD99, RPS16, GID8, PSME2, BRK1, TRERF1, GBP4, HERPUD1, PLEKHA2, FAM50A, RAD21, CPD, RPL35, S1PR4, RPLP2, MED15, YIPF5, USO1, PPP2R2B, TTC39B, DUSP1, ATF7IP2, TNFSF14, UQCRB, ZBTB18, SDR39U1, ADRB2, EIF3L, VOPP1, NASP, CD6, CNST, PABPC4, IVNS1ABP, TMED9, ZNF331, FGL2, IWS1, OGFRL1, UBL3, PSMB3, TLN1, UBALD2, ZNF24, TAF7, PTEN, RETREG1, REL, GPX4, SEL1L3, PQBP1, ME2, PRELID1, ORMDL3, FNBP1, SPCS3, RAB18, SPTY2D1, JAML, AEBP2, FGR, ACTR1B, LRBA, RPL28, CD37, HPS1, CHMP7, TMX1, IGF1R, GLCCI1, IL2RB, CARD11, DOCK8, TNIK, RPL39, RHOU, FLOT1, PRKCA, CUL3, HPS3, NR4A2, H1-3, THEMIS, ATXN7L3B, BSG, CEBPD, FKBP5, ATP5PD, METAP1, NCOR1, BCR, SRSF2, GNG2, HNRNPC, USP22, TNFRSF1B, EIF2AK1, MT-ND2, OSTC, MALT1, ARHGDIB, RPL17, COX5A, SCAMP2, KPNA5, ACTR2, TTC9, LYST, CBX4, KLHL24, RNF145, TOB1, CREBRF, AIF1, WHAMM, ETS1, TPT1, ADGRG1, GPI, ICAM3, RFTN1, VEZF1, COXFA4, THAP11, KDM3A, CRYBG1, RPS7, AIMP1, KLHL36, RPSA, YBX1, PHF14, CD84, LBR, NIBAN1, INTS10, ARIH1, IL10RA, CNTRL, LCP2, GNAI3, CLNS1A, PHF10, HNRNPF, RBM25, RBL2, KDM2A, POLG, DDX17, ZNF318, PEBP1, PIK3CD, FAM8A1, TRIB2, PPP2R5A, DENND2D, FXYD5, RICTOR, ARL6IP5, EFR3A, TMCO1, TPP1, ATP5MJ, MAPK1, PATJ, MEX3C, PPP6C, LMAN1, PDE3B, YPEL1, RIGI, NDUFB2, ACAA2, TRIP11, CDC25B, COX14, SENP6, APLP2, TTC3, DBI, CMTM6, RESF1, PDLIM2, NEDD8, ARHGEF1, SEC61B, EEA1, INTS8, PLEKHO1, LUC7L3, DENND5A, YPEL2, C11orf21, PDK1, STK10, TAPBP, PHYKPL, FBXO33, LRRFIP1, RNF157, ATP6AP2, EIF3H, PTPRJ, TMEM258, POLR2A, GUK1, YWHAZ, SLC25A39, CISH, SLA, CLTC, CCR1, PARVG, CD40LG, PSTPIP1, CTSS, PGK1, USP20, ARRB2, ELK3, STING1, DTHD1, RASGRP2, PIM1, TOMM22, ACTN4, SELENOT, JUN, SIGIRR, FTH1, CASP8, DNAJB1, MAP3K1, G3BP2, WDTC1, RORA, MATK, CIAO1, PAXX, MT-ND1, PPP3CA, HSPA5, MRFAP1L1, ZFC3H1, UBC, DYNLL1, SRSF5, IL18RAP, ICAM2, RPS24, RPL10, HIPK2, PLEKHA1, PIM2, CAPZA1, SLC38A2, RPL7L1, CIRBP, TUBB, PRKACB, CHMP2A, RASA3, HSPA8, NFE2L1, SMC4, ROCK1, DARS1, FOXK1, GNL3, GABARAPL1, EIF3J, RABAC1, CD2, GZMK, ZBTB44, CD74, PIGT, CD81, ARFGAP3, GPR155, NAP1L4, SCRN1, SERINC5, STOM, SYTL2, PSME4, B2M, RPL24, B4GALT5, METRNL, MAPRE2, SBK1, RO60, ATF7IP, OGT, FLI1, TTC38, KDM6A, SRSF8, TUBB4B, MT-ND3, RNF167, ANXA1, GYPC, NBEAL2, RIPOR2, CLINT1, MAPK8IP3, SBF1, GZMA, NKG7, UNC13D, TMEM181, MED10, CRTAM, RPL37A, SLC4A7, IPCEF1, ATP6V0B, SRSF6, SLC3A2, RBM17, PRRC2A, CFAP97, KAT2B, COX7B, SLC25A5, IGBP1, GRK2, PPP1R18, CDC42EP3, ARL5A, CDK6, RPLP1, RBMS1, FOXO1, RSAD1, DDX18, ASXL2, SPOCK2, UBXN7, EIF2D, PSMB6, SLC25A36, MAP1LC3B, CCT3, TNFRSF25, CASP8AP2, INPP5K, UQCRH, GNS, TRAF3IP3, CYTIP, DCTD, CAMK4, RGCC, RASA2, FBXO32, BRD2, B3GALT2, USP28, COX4I1, RHOH, DDX24, MAML2, API5, JAZF1, NCK2, GOLGB1, RAPGEF1, SSR2, SELPLG, SKIC3, ISG20, DGKD, UCP2, SEL1L, PSMB4, MSI2, GADD45B, STARD7, PTPRC, ARHGAP15, ERGIC2, CCDC66, RFLNB, LNPEP, RGS2, PRDX2, MTPN, MXD4, ATP5F1E, MPRIP, SMPD1, TSC22D3, APBB1, PREX1, MAP4K1, TPM4, PPM1A, TGFB1, CALCOCO2, KIDINS220, BLTP1, NPLOC4, PARP14, EIF4A2, HSP90B1, SP110, KMT2E, ADA2, RBM6, PTPN12, C1orf21, PATL2, ZMYM2, TGFBR1, RUNX2, EHBP1L1, LAG3, KDM5A, SLC16A7, NDUFB5, CCT4, STRN, PITPNM1, TXNIP, ABI3, GAB3, DYNC1H1, RANBP6, SIRAL2, CYB561, HCST, HLA-DPB1, NAA50, BPNT2, KCNA3, ARHGAP26, SPN, RPS4Y1, RAP2B, PDE4B, FAM204A, TBC1D4, ITPR3, LAX1, TAP2, VAMP2, KLRD1, RNF115, CD47, EIF4EBP2, SLC15A4, CCR7, TANK, SPOP, TSPAN32, CMTM3, CLEC2D, PTPRA, HTT, RNF19A, ZRANB2, SRP19, CAMK2D, NR1D2, CBX6, ZNF639, ANKRD12, MAEA, TUT7, AMZ2, ITGA4, VPS37B, RALA, MYCBP2, GIMAP2, ATF4, DNAJC1, NCR3, FAM117A, DGKA, TMEM230, MCTP2, C1QBP, CTSC, MBP, CHURC1, GRAMD1A, GPR174, PPIA, LEPROTL1, IDI1, SP1, TUG1, NCOA3, IFNAR1, ARB2A, ITGB1, RPS3, CHD1, RAB6A, MLLT3, EDEM1, RNF10, RING1, MTA2, STK17B, CCNI, TRAP1, RORC, CHD3, CD244, DYNLT3, KCNAB2, DPP4, DSTN, ALKBH7, PTBP1, TMBIM6, DDX23, MGAT5, PPM1M, ACTG1, USP24, RSRP1, GK5, CCR5, GPR65, ST8SIA4, GALNT1, CXCR6, EIF2S3, PTPRE, SSBP3, GAPDH, CDC42, NNT, DGKQ, LONP2, KDSR, CXCR4, MXI1, RPL11, ATP6AP1, YBX3, SLC12A6, CYBA, S100A4, TOMM7, ERAP1, SRP9, PIK3CG, RPL18, RPL27, ETFB, SH3GLB1, GRAP2, ARPC5L, ARID4B, NDUFA12, NAA15, UFL1, GNB2, CMIP, MYO1G, GRK6, PPP1R2, PLXNC1, BRD10, MT-CYB, TMEM14B, FXR1, TMBIM1, REV1, OFD1, CEMIP2, CMC1, PNISR, DBNL, LDHA, CAPN2, NPAT, PPP2R5C, ABCB1, TCF7, STN1, KAT6A, INPP5D, RACK1, SERTAD2, IMP3, VPS13C, UQCRQ, PLXND1, APBA2, SEC63, TCF3, RPL14, NSMCE3, WIPF1, PPP1CB, MDM2, ZBTB25, PHF3, GIMAP7, RAN, MANF, TMEM71, DR1, APOBEC3C, SF3B1, TXN2, SGTB, DNAJB9, IL16, HIGD2A, GBP1, ANKZF1, GIMAP1, EML4, SPON2, THEMIS2, HAX1, NPM1, CCNT2, CD2BP2, RPS15A, CD52, CIB1, CD3E, LAIR1, ST3GAL5, CFLAR, ZNF506, FMNL1, TRIM14, ITM2B, TMEM50A, CYLD, RBCK1, LRRC75A, PTTG1IP, CREBL2, SERP1, CLIP4, NLRP1, GMCL1, LPCAT1, ZC3H6, TMOD3, PARP1, SYNE1, KLF7, DGKZ, CRLF3, ACAP1, CHCHD10, NUCKS1, RPS27, NOP14, TMEM243, RPL32, TSPYL2, NDUFS6, OLA1, CYB5B, SNX1, OSTF1, METAP2, NCKAP1L, EDEM3, SRGN, CCDC69, KLF9, COTL1, FCRL6, ARLN, MOAP1, SFXN1, GPCPD1, DDOST, UTRN, NLRC3, RASAL3, PSMB7, RPL15, FOS, RPS21, RHOC, PDK3, RPS14, PRKX, MAP2K2, TMEM131, EVL, EVI2A, HM13, SIT1, ERGIC3, RRP7A, PAFAH2, ZFP36L1, BATF, JUNB, NCOA7, HMGN2, NDUFA1, WNK1, HSP90AB1, ATP5F1D, DNM2, ARFGEF2, STAG1, GNA13, RTN4, CCT8, UBR2, TMED5, RAB37, RPL8, MFNG, DOCK11, FGFBP2, IL17RA, CREB1, VSIR, CD5, SND1, MSL3, RPS27L, LBH, GDI2, SH3BP2, ABHD2, ACTN1, NACA, HLA-G, NAA16, AKNA, SLFN12L, PLP2, TXK, APRT, RIN3, DOCK10, CCL5, AP3D1, FBXW7, ARRDC2, KRAS, PIP4K2A, GGNBP2, TESPA1, CAP1, DCAF7, NFATC2, LTB, RAP1B, CASP1, FAM199X, MAT2B, HNRNPUL2, CMKLR1, RPLP0, NDUFA10, VCPIP1, CITED2, MT-ATP8, PSME1, ITGB2, MAP7D1, SAMD9, CAST, ZNF146, CCND2, SLFN13, TMX3, SMG1, ABI1, PRSS23, CTSA, KLF13, NFATC3, LASP1, CTDSP1, BCL9L, OXA1L, CERK, AOAH, ANAPC16, RPL36, MYC, CCND3, PTDSS1, SLC25A6, CIAO2B, MZT2B, MARK2, FBXW5, RPN1, SEMA4D, TIGIT, RHOA, NR3C1, SOD2, SNRK, LARS1, CNOT6L, MAP4K4, EIF3F, PPT1, IL12RB1, TPP2, NUP62, ZKSCAN1, PRMT2, ATP5MG, MAPKAPK2, NXPE3, ERP29, TMEM106B, BTF3, CTC1, GNLY, STMN3, RPS10, KARS1, SELENOK, GORASP2, ATP5PO, PTPN11, RPL34, HBP1, MYL6, PACS1, VPS51, PPA1, ARIH2, RPS9, ABCD2, GPBP1, ATP1A1, S100A10, TTC14, TRADD, MAN2A1, EIF2A, NOP58, VASP, NAP1L1, CXXC5, GPRIN3, STK39, RBBP6, TTC17, PRPF3, SORL1, DOCK9, CLEC2B, NSD3, PAG1, ASF1A, SMCHD1, RECQL, PTPN7, FDFT1, TBCD, CBX5, LPGAT1, MEGF9, SHKBP1, RSU1, TMSB10, NEO1, ITM2A, ZNF638, SEC61G, RAB27A, RASSF3, SRSF3, STYX, JOSD1, TAOK3, UTP3, RPL13, ANXA2, SYTL3, EIF3G, M6PR, PGGHG, ZNF770, TMEM245, SELENOH, ERAP2, MEF2A, SUN2, NFX1, PHACTR2, SET, SCML4, NUCB2, H4C3, ABRACL, BMI1, CD44, HDAC1, MT-ND4, JMY, NMT2, DCTN3, KIF5B, SETD3, TMIGD2, COLQ, KLF3, LIMD2, STT3B, TRA2A, CD160, OAZ1, ATP8A1, ADAM8, LTBP3, CCDC88C, LRIG1, PTCD3, IER2, XPO6, HNRNPR, MFHAS1, TOB2, GSAP, SRSF7, LILRB1, IRF3, PFDN5, LRRC8C, GYG1, MYSM1, TAGAP, DDX3Y, UBB, IFNG, ITGA6, GLRX, SSBP1, TAF1D, MCUB, FNBP4, NDUFA13, SECISBP2, HLA-C, ROCK2, NOTCH2, BIRC3, AHNAK, GZMB, STAT1, ZNF276, CALR, LAPTM5, RPL38, ICE2, ARMH1, GGA2, GNB1, ZNF22, CD48, PPP1R15A, FBL, GNAS, HADHA, HLA-B, SATB1, CD27, CYRIB, NUP50, VAMP8, SAE1, ID2, IKZF3, PSMB1, CYTH4, HMGN3, HIPK1, ACSL5, ZBTB7A, NCOA1, PTGER4, YWHAQ, GSR, STK24, MT-ND5, IL7R, NOA1, SCAF8, GPSM3, HLA-DRB1, KIF21B, SNRPF, S1PR5, TSPAN14, AGTPBP1, AP1M1, RCAN3, SELL, MIDEAS, ADD1, CHCHD2, NEK9, UFM1, SIPA1L1, FMR1, HNRNPAB, EIF5A, HLA-DPA1, PCMTD1, CEP78, LPIN1, CEP85L, C1orf162, TGFBR2, FAM53B, PDIA3, ARL6IP1, DHRS7, AQP3, CNOT6, SLC2A3, TECPR1, ENPP4, ARPC2, PA2G4, NARS1, CCNL2, GOLGA8A, DCXR, PYURF, TIPARP, PCYT1A, SMAD7, CALM1, RPS28, PRRC2B, KANSL1, PARK7, IFITM2, GZMH, MBD2, PARP8, GTF3A, RPS19, MRPS35, MYL12B, PRKD3, CRTC3, GTF3C1, WIPI2, RUNX3, PURB, RETREG3, WDR43, STX16, MESD, TRAPPC10, IL18R1, UBAC2, ZDHHC2, IFNGR1, DOK2, RER1, RPL18A, FCRL3, GPX1, APOL3, DIP2A, UXT, ADD3, SLFN5, MYLIP, PCED1B, P2RY8, IMPDH2, FKBP11, ATP6V0E2, ZNF831, ENC1, TMEM33, ZNF91, SLC2A1, ARHGDIA, HEG1, FCGR3A, USP10, PCM1, TNIP1, ZFP36, FAM32A, NFKBIZ, WDR26, ACTB, CD7, PMPCB, NT5C2, CD2AP, TMPO, MAL, ANXA6, SSBP4, DNAJC3, MLEC, NDUFB7, MDN1, ANP32E, SSR4, FOSL2, PSMD7, IL32, CTSB, PCSK7, ARPC5, UBASH3A, USP11, RPS5, LY6E, DAXX, ANXA11, AKIRIN1, RPL4, RTRAF, RASSF1, CTR9, OGA, CARS1, FBRS, WDR1, SNRPN, TMEM43, MAP4, MECP2, RAP1GAP2, SHFL, MGAT4A, TACC3, ERO1A, RAC1, SNX5, HLA-A, RNF166, SH3KBP1, ISCU, TBK1, SUSD6, RGS1, SAP18, TBCC, RPRD2, UBE2D2, TBCB, CCDC107, HNRNPDL, CCSER2, DEGS1, RMND5A, SOD1, STAT5A, SDAD1, MLLT6, EZR, LGALS1, ERN1, BMAL1, HELB, LATS1, ITK, MYO5A, ATP2B4, HINT1, PSIP1, EPC2, PLEK, BAZ1A, NECAP2, PABPC1, RGS3, ARF6, SLAMF6, PABPN1, TGFBR3, BCAP31, SUZ12, BRD7, POLR2F, FERMT3, CAPZB, SLC39A7, NIN, XAF1
Column: hep-78-1525-s005.xlsx-marker_genes_-_CD8-Supplementary_table_All_marker_genes_for_CD8_T_cell_clusters

Genes (1073): PTPRJ, ITGA6, DYNLL1, SYAP1, TNFAIP3, MAP3K1, PRKCA, CYCS, CDC73, PRKX, IFITM1, PPP1CC, MFHAS1, EIF3I, PEBP1, IER5, REEP5, ANKRD13A, PCMT1, EVI2B, DCAF7, ATXN1, CFL1, COXFA4, MXD4, INTS11, UBE2L3, GORASP2, CDKN2D, MYADM, TSR3, ELOB, NHERF1, PIK3CG, RASA2, CCDC107, LAMP2, PPP1R16B, ANXA5, PSMB3, ARHGEF3, GSTK1, ORAI1, CASP8, RNF139, LPXN, PPM1G, SIT1, UBE2L6, YWHAB, S100A4, SCAMP2, CALM1, ARL14EP, SH3BGRL3, RAB29, TNFRSF1B, VCP, MAPRE1, RNF166, CORO7, TMOD3, RPS6KA1, TPM4, SAMD9L, OSBPL8, RIGI, ZDHHC18, CD59, NDUFA13, SLAMF6, PNISR, LMAN1, NCKAP1L, TMX1, PPP2CA, CD82, ELK3, MDFIC, DR1, RNPEPL1, TRABD2A, PDIA6, TUBB, TNFSF8, RABGAP1L, ARHGDIB, UBB, CANX, KIF5B, VDAC3, C21orf91, OAS2, HELB, PPP2R5C, TXK, ITPR2, ERLEC1, TIPARP, IPCEF1, TMED2, ZNF831, ROMO1, LEMD3, RNF187, ALOX5AP, HLA-DPB1, TMEM258, CENPB, SATB1, LRRFIP1, STT3B, MYH9, SF3B5, PDIA4, PKM, CAPN2, GPX1, TUBB4B, TTN, SOS1, RIPK1, PDCD10, FBXW5, NFE2L1, ZMAT2, CSK, SFI1, CD27, CRYBG1, GLUD1, HMOX2, EVL, CD55, PSMA3, DUSP2, YWHAQ, HNRNPH1, NSMCE1, CALM2, MEGF9, IL6ST, IL7R, DRAP1, GNB1, HERPUD2, SAT1, RAPGEF1, CD81, ITGB7, CHMP4B, ANXA2, DDOST, HEATR1, MBNL3, KLF6, CDC42EP3, BRK1, DNAJB9, SH2D1A, PPP3CA, EFHD2, APOL3, GPR65, MSN, RAC1, CCR7, ATP8B2, KPNA3, SEC11A, ADAM19, RICTOR, MKNK2, ZBTB25, MOB3A, ACTG1, NCOR2, DEGS1, CD28, PTP4A2, ERN1, CIB1, RIPOR2, DUSP16, ARL4C, LAMTOR5, SNRPB, TRADD, CTSS, MRFAP1L1, ZNF638, IDI1, EIF4EBP2, PTTG1IP, LDHA, SCP2, RAP2B, PPP1R9B, MAVS, FXYD5, APH1A, MESD, CD99, PAK2, MYL6, PLEKHO1, TNKS2, PRR13, SMC4, ACTN1, ETF1, SLC3A2, RCSD1, METTL9, FDFT1, SZRD1, SLA, FOS, JUND, CELF1, PSME1, MRPL34, APBA2, PSMB8, HLA-G, RAB27A, PTPN18, RHOG, KLRB1, TMEM43, RNF167, CDC14A, STOM, FERMT3, SNRNP70, SRP72, BIRC3, MYBL1, LRRC8C, ITGA4, ADAM8, TMX4, EHD1, BCAS2, GLOD4, PLAAT4, GRAP2, GHITM, NDUFB9, CAPZB, SEC24C, PARK7, SAMD3, GIT2, C6orf89, HMGN4, PSMB2, STAT1, ANXA1, ATP5F1C, CPT1A, DHRS7, SARAF, MDM4, YBX1, CD44, FUS, WNK1, CD84, RIF1, IRF1, CPNE3, NLRP1, FOXO1, DERL1, M6PR, NDUFB10, WIPF1, ANO6, MAT2B, ARPC4, POLR2L, APOL6, PLEKHA2, CAMLG, ITGB1, CRKL, B4GALT1, ICAM3, ILRUN, ATP5ME, ZDHHC20, MLLT3, PYHIN1, SHKBP1, COX6A1, FAM53B, CCDC47, PRDX5, RAP1A, UBL5, ANKRD28, CCL5, CDC27, BCL7C, TBCB, CAMK4, IFFO2, RASSF2, GNAI2, TUG1, CYRIB, CRTAP, TANK, FBXO34, RBX1, RPA1, CASK, PHTF2, RASSF1, RNF168, TC2N, TMCO1, HNRNPAB, TTC3, UBL3, SRI, SMAD3, VOPP1, COX8A, GBP1, GNAI3, PIK3IP1, LMAN2, NOL4L, ATP5PD, SLC4A7, GLO1, RSU1, SUMO2, DDX17, CHST11, CNN2, COPS2, HECA, PARP9, OGDH, ICAM2, PA2G4, GDI2, CLTC, CSTB, AZIN1, ETV3, JUN, FOXK1, COPB1, PXN, IKZF3, TSPO, UBE2K, RAB10, EIF4G2, IL2RG, CSGALNACT1, RPN2, RPS13, TMED5, STX16, PIK3R1, LASP1, PARP1, HLA-C, DDIT4, CYTH4, AP1G2, ITGAL, SMARCD2, TOR1AIP1, H2AZ2, SOD2, NABP1, RPS6KA3, OXNAD1, WTAP, RBPJ, RFLNB, TAPBP, MBD2, PTCD3, SNX5, FAS, SF1, COX14, SDF4, MEAF6, EIF4E3, LPAR6, TRIM26, BHLHE40, MED28, ATP2B4, CLDND1, TRANK1, HFE, CERK, CYB561, IDH2, PDE3B, R3HDM2, SELL, CSNK2B, ELF1, OXSR1, TMEM160, CTDSP1, SPTBN1, ODF2L, PSMB9, ZNF609, PITPNM1, RANBP9, SMAD4, RAP1B, TRAPPC6A, DUSP1, DIAPH1, LBH, GADD45GIP1, CLINT1, COTL1, DNAJA2, ATP2B1, FAM107B, ASXL2, MIB1, TRAPPC1, DYNLRB1, RASSF7, ATG3, TRAM1, DGKD, RAB6A, TOB1, PYURF, STXBP3, NUCB2, COX5A, RAD23B, AHNAK, CHD3, ECH1, FOXP1, RAN, IFITM2, NFKBIZ, USP20, IL2RB, ATP5F1B, ASAP1, PPP1R12A, NEK7, MAP1LC3B, PBXIP1, TMEM59, RNF125, GUK1, ATP5F1E, TTC14, ACTR1A, RUNX3, EMC4, CCND2, PSMC3, PPWD1, CBLL1, AURKAIP1, ARPC3, BROX, GLIPR2, CMTM6, LCP1, GPR183, PGK1, CXCR4, EHMT1, NFATC2, SEL1L3, SMAP1, APLP2, JTB, APBB1, CD96, MAPK1IP1L, NELL2, RAB2A, AGO4, TBCD, ARCN1, TBC1D5, CD69, SNX20, CTSA, CA5B, GLIPR1, FAM50A, MAF, RBM26, RAB35, IER2, GNB2, ANXA7, CIAO2B, CEP68, MAPKAPK2, GLCCI1, EXOC7, SELPLG, TAB2, LGALS1, TRPV2, LPGAT1, ATP6V1E1, EPSTI1, HMGB2, OGT, TGFB1, HAUS3, ITM2A, ZBTB1, LBR, SNX17, ATP6AP1, BCL9L, CASP4, TUBA4A, YWHAE, SFT2D2, SERINC3, RAB18, NCOA7, B2M, KLHL6, ODC1, UBE2Q2, SKAP1, NOSIP, HK1, SSBP4, TPP1, CERS2, PSMC5, UBC, TMEM131L, NR3C1, RAB7A, EEF1B2, ABLIM1, ITPKB, AKIRIN1, SRGN, TCERG1, ECPAS, PLEKHB2, SNX2, RGS10, DIDO1, DGKA, AKT2, CRIP2, NDUFB8, RFTN1, PCSK7, NDUFB4, HLA-A, LONP2, APOBEC3C, ANP32E, THAP12, RASGRP2, PRELID3B, LUC7L3, APOBEC3G, SESN3, MYO1G, TTC39C, RNF149, NAA50, EIF2AK2, CD2, PDE4B, CRTC3, PLP2, FLI1, PTBP3, RNF6, EPS15, CCAR1, TMEM63A, TPI1, MGA, SPTAN1, PFKP, SIK3, MAGT1, PRDX1, G3BP2, PPP1R15A, RAB8B, PNP, P2RY8, BRD3, CD40LG, CLEC2B, RTN3, NCOA4, EXOC5, RNF214, RGCC, DOK2, RPS5, TCF7, SSR4, SRSF5, RAC2, RAB1A, BCAP31, LEF1, SERF2, PLIN2, CYB5B, MOB1A, CAB39, NDUFS6, S100A10, DSTN, SASH3, S100A6, GIMAP8, GTF3A, IGF1R, AP2M1, PIK3R5, ID2, ARHGEF1, ATP5MF, UQCR10, MAP3K5, FNBP1, LY6E, PSMD8, HSP90AA1, ZYX, CD226, CCNDBP1, SRSF11, IQGAP1, PAG1, PSMB6, BCL11B, OSTF1, ATM, OST4, TRMT112, ZNF207, CFAP97, EMP3, PARP8, ZFP36, CD53, SH3BP5, PTPN11, VCPIP1, PTPN2, ZNF91, HSP90B1, HNRNPF, CD74, SEL1L, KAT2B, SH3GLB1, DEK, TMEM230, PICALM, FTH1, MYO18A, SLC7A6, CDC42SE2, TLN1, BZW1, PTOV1, PDCD5, DEDD2, UBE2Z, MACF1, USP22, SLC2A3, CD52, CAST, YARS1, UBE2J1, PREX1, ZDHHC2, PTGER2, MT-ND4, OAZ1, CHMP7, NRBP1, PLPBP, HLA-B, TERF2IP, GPI, TDP2, PTPN7, XBP1, YIPF5, KDSR, LDLRAP1, BICRAL, SYNE3, TRAF3IP3, NDRG1, LGALS8, MYO5A, ACTN4, TMED10, CPSF6, SYNGR2, TMC8, TAP1, HM13, INPP4B, CTDNEP1, PLAC8, TNIP2, GBP2, TMEM50A, ABRACL, ERO1A, VASP, CLSTN1, EFR3A, EMB, GPR174, MLXIP, AP2B1, PPP1R7, SH3KBP1, CBFB, NDUFA1, SND1, TMBIM6, SURF4, STK10, GDI1, CLIC1, VPS26A, RAF1, ARL6IP1, CASP1, BACH2, SPN, RPL36AL, OSBPL3, SSR3, SNX6, RHOF, EZR, PPIB, WBP1L, ARPC2, ARHGAP35, P4HB, LIMS1, MINK1, TMED9, PIEZO1, CD164, SLC12A6, PRDM1, CCSER2, ATL3, POMP, MTPN, EP400, STK24, BECN1, SPCS3, FLII, RNF11, WDR1, SHISA5, EID1, PHF14, SEC61A1, PPP1CA, GBP4, PSMA4, CLIP1, CTSB, COX7A2, SNRPB2, TAOK3, RAB5A, MYO1F, ZMYM2, TENT5C, TMSB4X, PTGER4, SSNA1, EFCAB14, COPS9, EIF3A, COPA, TAGLN2, CDV3, IQGAP2, RAB37, ERH, RILPL2, DYNLL2, TMEM167B, CAPNS1, HYOU1, GAPDH, HERPUD1, CAPZA1, CYBA, NFATC2IP, ICOS, SEC61B, TAX1BP1, AP1M1, GNAQ, CDC123, TXN, MAML2, NDUFA6, TCIRG1, NFKBIA, HSPA5, YTHDF2, NKTR, VAMP8, SYNE2, CFLAR, CAPN1, CDKN1B, FAM13B, PSMA5, JPT1, ABHD2, PAN3, APOL2, MAP4K1, PPP2R5A, BAG1, BNIP2, SQSTM1, FYTTD1, DBI, ATP6V0B, PHB1, TIMP1, DNAJC8, LSM8, RCAN3, ANK3, TECPR1, IL32, LSP1, GBP5, IFI16, TWF2, MYL12A, ARAP2, MGAT5, ARF1, UHMK1, RAB8A, STRAP, SUSD6, PIP4K2A, PSME2, ATMIN, ITGB2, PFKL, ARPP19, HCLS1, TPM3, ACTR2, LTB, PSMA7, LIMD2, PPP2R2D, CDC42, UFC1, ZNF800, KIAA0040, JUNB, TMBIM1, PRNP, COPE, ARID5B, LRIG1, ESYT1, RAB11FIP1, GATA3, HTATSF1, FAM120A, PFN1, HIGD2A, ATP5PB, RHOA, HNRNPLL, LYAR, DNMT3A, UFM1, ZFP36L2, PDE4D, TACC1, MEX3C, TBC1D2B, S1PR4, SPTY2D1, ARPC1B, ZBTB38, PDIA3, MYL12B, DTX3L, COX7B, HSPA8, ARHGDIA, FCMR, PSMC2, PDE7A, SLC38A10, SETD3, CHCHD2, PARP14, ATP6V0E1, JAK3, PNN, DNTTIP2, S100A11, YWHAH, ARL6IP5, PHACTR2, DCTN2, SAMSN1, GLUL, GNA13, GSTO1, RABAC1, ATP5PF, CMTM3, RETREG1, PRMT2, FOXN2, ARF6, JOSD1, WWP1, SP140, CISH, MAL, OPTN, SEC11C, UBE2Q1, PJA2, AGPAT3, CCT5, CD5, NUP62, ANTXR2, MAP4, DNAJC3, ACLY, PPP3R1, P2RY10, NBEAL2, USP10, CREBL2, TNFSF10, AQP3, NR1D2, ADSS2, CCR4, TMEM109, VCL, NEDD8, SELENOK, TM9SF2, COPB2, TNIP1, PSMD2, RNF19A, PRELID1, PRKAR1A, NHSL2, PSTPIP1, CD63, SELENOT, RPN1, MX1, FAM117A, SOCS3, PPP1R18, PPDPF, ALKBH5, GNG2, STN1, HNRNPUL1, AMZ2, HINT1, TALDO1, SH3BGRL, CTSC, CD4, PPP4C, RORA, STING1, MLEC, ANXA6, GPRIN3, CHMP2A, IL10RA, ACTR3, CALR, COPZ1, RECQL, NIBAN1, NUCB1, RGS19, PRKCB, YWHAZ, GOLGA7, APMAP, CAP1, GOLPH3, AKT3, VIM, TGFBR2, USP1, ENO1, DNAJA1, ARPC5L, ENTPD4, PDCD4, PITPNB, PPP1CB, MBP, USP25, ATP5MK, LTBP3, TMEM9B, KARS1, FLNA, ELOVL5, PARP4, ADGRE5, DPP4, TRIM69, ARPC5, SLAMF1, PGGHG, CD7, IRAK1, SLAIN2, PTGES3, MED13L, TOB2, ACTB, ITGB1BP1
Column: hep-78-1525-s005.xlsx-marker_genes_-_CD4-Supplementary_table_All_marker_genes_for_CD4_T_cell_clusters

Paper: PMC10581444
